Paper: PMC11799340
Source: Rummagene, which extracts columns of genes from supplementary tables. Genes are given as human symbols even where the study used another organism, and not in the table's order.

Column: 12276_2024_1382_MOESM1_ESM.pdf-0-Variables
Genes (6): TP53, RB1, SMAD4, ARID1A, TGFBR2, CDKN2A
